Paper: PMC5852373
Source: Rummagene, which extracts columns of genes from supplementary tables. Genes are given as human symbols even where the study used another organism, and not in the table's order.

Column: MSB-14-e8041-s002.xlsx-TableEV1_A-Table_EV1A_Top_100_transcriptional_markers_identified_for_each_cluster_after_latent_variable_regression_for_cell_cycle_and_technical_covariates
Caption: representing ten clusters, alongside the strongest transcriptional markers for each subpopulation (Materials and Methods; **Table EV1**)  Table EV1  Click here for additional data file
Genes (97): PPIF, GP1BA, CMTM5, STOM, THBS1, GP6, VWF, LRRC32, CALD1, ARHGAP6, PF4V1, GSN, ESAM, PDLIM1, PF4, MYL12A, CLEC1B, CTTN, VCL, TMEM40, PPBP, CAVIN2, SLC44A1, EFNB2, MYLK, ARHGAP18, COQ2, LGALSL, LY6G6F, PDGFA, CCND1, CAMK1, GNAZ, RBPMS2, DAAM1, LIMS1, C3orf52, CCL5, CLU, FERMT3, ITGA6, CENPA, MFAP3L, CA2, PBK, KALRN, LTBP1, AKAP19, LCN2, CCDC68, F13A1, RUFY1, SLFN14, ITGA2B, PDE5A, ABCC4, TMSB4X, RAB27B, TESC, RGS18, FYB1, HBD, MMRN1, GFI1B, EXOC3L2, BANK1, TPM1, DMTN, ACTN1, TSPAN15, PDGFB, FCGR2A, NID1, CD9, KCNE3, TREML1, NRGN, HEXIM1, SPTB, GP9, PLEK, DNM3, CXCL3, TUBB1, PRKAR2B, PROS1, SELP, PDE3A, CD36, NEXN, CMAS, GRAP2, MOB3C, ABCC3, BIN2, GABRE, HPSE

Column: MSB-14-e8041-s002.xlsx-TableEV1_A-Unnamed_1
Caption: representing ten clusters, alongside the strongest transcriptional markers for each subpopulation (Materials and Methods; **Table EV1**)  Table EV1  Click here for additional data file
Genes (93): TFR2, CNRIP1, TRIB2, FLNA, TIMM17A, AFF2, JUND, CHP1, S100A4, PLIN2, CASP3, GSE1, RAB11FIP1, CTNNBL1, PNN, TFRC, EMP3, GOLT1B, HMGCS1, S100A6, ALOX5AP, TSPYL2, LMO4, LAPTM5, MLEC, STAM, CALR, ING2, PIM2, LDB1, TES, GATA2, FOSB, ASRGL1, FAM178B, SOX4, SLC25A3, CHPT1, STAT5A, VIM, GRAP2, CSF2RB, TMSB10, GDE1, CANX, CCDC88A, PTMA, BACE2, TENT5A, TOB2, GLUL, HPGDS, CD82, FBXO33, NEDD9, ATF4, POU2F2, PLGRKT, PSME4, SLC40A1, DNAJC9, SLC2A1, PLEK, GATA1, VASP, SPTY2D1, IKZF2, ANXA1, LGALS1, HSP90AB1, SMIM1, SDF2L1, PPP1R15A, LYAR, HDC, PABPC4, GTF3C4, TPSAB1, BRIX1, MS4A2, HSPA5, P2RX5, IFITM2, SLC6A6, SEC24D, CD63, PDIA3, PNMT, P4HB, FBXO7, MS4A3, LMNA, NDEL1

Column: MSB-14-e8041-s002.xlsx-TableEV1_A-Unnamed_2
Caption: representing ten clusters, alongside the strongest transcriptional markers for each subpopulation (Materials and Methods; **Table EV1**)  Table EV1  Click here for additional data file
Genes (97): ICAM4, NECAB1, SLC40A1, HMGN5, FECH, NUCLEOLIN, EIF5B, FAM178B, SPTA1, CTNNBL1, LMAN1, NOLC1, STAT5A, REXO2, APOC1, EPOR, ANK1, SLC2A1, PDZD8, TXNDC17, TRIB2, PABPC4, MYH10, PNN, PNMT, PARP1, PKIG, GATA2, CNRIP1, EIF4G2, FADS2, HDAC7, DKC1, HSP90AA1, PLIN2, KIF20B, SSX2IP, MPC2, PSTPIP2, S100A4, BCCIP, TFR2, SOX4, SNRPD1, CXADR, PIP4K2A, ACSL4, CD36, CCDC112, HDC, LYAR, EREG, GLUL, RYR3, NAA38, ACSM3, MBD4, HDAC2, EMP3, TFRC, CSF1, PA2G4, KLF1, CENPF, LDB1, ARL4A, FLNA, GATA1, CSF2RB, PDCD4, ZEB2, KCNH2, KEL, NET1, RAB11FIP1, ITGA2B, B3GNT2, CD40LG, CAT, MYL12A, RHAG, JUND, SERBP1, SIAH2, TUBB2A, MINPP1, STAM, S100A6, CDC42BPA, UROD, PTMA, BLVRB, PRKAR2B, PPP1R14A, PHTF1, SSB, FBXO7

Column: MSB-14-e8041-s002.xlsx-TableEV1_A-Unnamed_3
Caption: representing ten clusters, alongside the strongest transcriptional markers for each subpopulation (Materials and Methods; **Table EV1**)  Table EV1  Click here for additional data file
Genes (95): PHTF1, ERG, HSP90AA1, ARHGAP15, MED12L, CD69, KIT, TZMP1, PNN, STK4, LEPROT, PRKACB, SPTY2D1, ITGA4, SLC38A2, RNF130, SLC40A1, ZMYND8, BMP2K, HPGDS, CRACD, MYB, ETS2, G3BP2, DDX21, CELF2, ZNF711, GATA2, LDLR, CKAP2, LAPTM4A, TAF1D, PDZD8, ELF1, CCND2, JUN, EIF2AK1, NLK, GALNT1, MPP1, CTNNBL1, FOXO3, TSEN54, EREG, TNIK, DEPTOR, ITGAE, CDK6, SKIL, GNAI1, PLXDC2, SLA, CD84, PHACTR4, SDCBP, ZEB2, EWSR1, SERPINB1, SESN3, MYCT1, NOP58, CPA3, PKIG, RSBN1, NFIA, TEC, DGKE, SNX5, MLLT3, RAPGEF2, CAMLG, ZBTB20, DTD1, RIPOR3, RHOH, PBX1, NFKBIZ, ATP6V0A2, MAN2A2, IMPA1, TESPA1, MOB1B, ELMO1, HTR1F, SLC39A8, IL33R, YARS1, TSPYL2, CYCS, ZBTB16, ABCA1, IKZF2, CRHBP, PSTPIP2, ITPRID2

Column: MSB-14-e8041-s002.xlsx-TableEV1_A-Unnamed_4
Caption: representing ten clusters, alongside the strongest transcriptional markers for each subpopulation (Materials and Methods; **Table EV1**)  Table EV1  Click here for additional data file
Genes (68): RIPK2, CD74, OXT, HLA-DQB1, HLF, C12orf57, JUN, SERTAD4, TMEM107, BTG2, LPAR6, GNG11, H2BC21, SEZ6L2, NFKBIA, H2BC5, CXCL8, HSPA5, PNRC1, ZFP36L2, CD52, NR4A1, CLEC2B, GADD45B, SELENOK, APOL3, CAVIN2, H1-3, SPINK2, H2AC8, TPT1, FOS, MAFF, SKAP1, DUSP2, H1-10, MLLT3, ATF3, JAML, CLEC9A, MECOM, GADD45A, HLA-DRB1, CRHBP, LRBA, H2AC20, TRA2B, AVP, EIF4A2, MEF2C, MYCT1, ZFP36, HMGA2, HOPX, SOCS2, TUBB4B, H4C5, MDK, NFKBIZ, H1-2, AREG, ID2, IER2, INSIG1, HLA-DRA, DUSP1, JUNB, CD69

Column: MSB-14-e8041-s002.xlsx-TableEV1_A-Unnamed_5
Caption: representing ten clusters, alongside the strongest transcriptional markers for each subpopulation (Materials and Methods; **Table EV1**)  Table EV1  Click here for additional data file
Genes (93): RANBP2, ID2, RIPK2, TCF4, HLA-DQB1, NR4A1, THEMIS2, GBP4, DUSP2, CD74, LPAR6, GADD45A, MLLT3, SNX9, MAFF, IRAK3, TAMALIN, AVP, TSC22D3, FAM3C, HLA-DRB5, PTPRC, KAT6A, NR4A2, HIF1A, RNF125, FOXO1, TUBA4A, DDIT4, SAT1, SOCS2, STAT1, CD109, TPM2, USP36, LIMCH1, SRGN, TACC1, SAMSN1, ARPC5L, RILPL2, MMRN1, MAP3K8, PELI1, PIM3, CEBPB, MT-ND5, MAFG, GATA3, CXCR4, HLA-E, CCNY, HMGA2, NAMPT, SELENOK, TSPYL2, PPP1CB, MEIS1, SLC2A3, SMCHD1, FOSL2, HLA-DPB1, TSC22D1, TFPI, NFKBIA, MT-ND2, BEX1, PREX2, DUSP1, CAVIN2, ZNF331, CCNH, HLA-DPA1, MEF2C, HLA-DQA1, HLF, ZFP36L2, EZR, WDR45B, ALDH1A1, SPP1, PABPC1, MECOM, HLA-DRA, TNFRSF1B, IRF1, HLA-DMB, HLA-DRB1, PRKCH, LRRFIP1, CRHBP, FTH1, AREG

Column: MSB-14-e8041-s002.xlsx-TableEV1_A-Unnamed_6
Caption: representing ten clusters, alongside the strongest transcriptional markers for each subpopulation (Materials and Methods; **Table EV1**)  Table EV1  Click here for additional data file
Genes (89): TCERG1, C6orf62, FLT3, PIK3R1, TUBA1B, IFNGR1, TRIM24, KRR1, TCF7L2, LRRFIP1, BCL7A, ANKRD36C, SFXN1, GLIPR1, SELL, CYTIP, HNRNPH1, MAP3K8, EIF2S3, IFITM1, KRAS, MSI2, TAOK3, USP36, DYNLT1, HSPA5, ZBTB8A, CCDC14, VPS35, TPT1, SLK, KPNB1, ZRANB2, RILPL2, ZC3HAV1, SPN, CSGALNACT2, ENO1, CASP4, CALR, SPTBN1, BRCA2, TPM4, MT-ND6, IFI16, ATG10, LRRC75A, ANKRD28, GTF3A, NUCB2, SPINK2, TTF1, RUNX1, RFLNB, PABPC1, ZFP36L2, BEST1, PTPRE, MACROH2A1, ANKRD26, NPDC1, CHD1, PIM2, SET, MT-ND5, MZB1, BCL11A, CALCOCO2, HIF1A, PSMA6, GBP4, CD99, IFITM3, GNB4, HSP90B1, ANKRD36, NAP1L1, BTF3, MT-ATP8, C1QTNF4, WDR49, SMIM24, DEK, GYPC, ARID4A, FAM161A, MIS18BP1, TTC3, CSF3R

Column: MSB-14-e8041-s002.xlsx-TableEV1_A-Unnamed_7
Caption: representing ten clusters, alongside the strongest transcriptional markers for each subpopulation (Materials and Methods; **Table EV1**)  Table EV1  Click here for additional data file
Genes (89): ENO1, HLA-C, CALHM6, MAP3K8, MT-CYB, LDLRAD2, EGFL7, VMP1, TSC22D3, ADA, CD44, IFITM3, IGLL1, PTPRCAP, MT-CO3, ARHGAP25, HCST, HINT1, NUCB2, BTF3, CSF3R, TPT1, ERLIN1, ACTG1, ANGPT1, S100A4, BCL3, SMIM24, RILPL2, PROM1, FLT3, MZB1, GSTP1, ATP5MC2, S100Z, EIF3K, NPDC1, CD34, B2M, HLA-A, GNG11, SPINK2, ITM2C, ATP5F1E, RNASET2, PSME1, CD48, CD99, HNRNPA1, PIK3R1, NAP1L1, TMSB4X, IGFBP7, CD52, UBA52, MT-CO1, RACK1, RASGRP2, PADI4, RCSD1, MPG, EEF1B2, MACROH2A1, HLA-DRA, HSH2D, GAPDH, BAALC, TPM4, GYPC, LMNTD1, ERGIC1, HLA-B, SELL, PRAM1, SPNS3, DYNLT1, ARHGAP30, FAU, NACA, COMMD6, CD74, PFDN5, C1QTNF4, IFITM1, RUNX1, MT-ND4, HOPX, SNRPD2, MT-ND3

Column: MSB-14-e8041-s002.xlsx-TableEV1_A-Unnamed_8
Caption: representing ten clusters, alongside the strongest transcriptional markers for each subpopulation (Materials and Methods; **Table EV1**)  Table EV1  Click here for additional data file
Genes (100): ARID4A, ANXA1, PEBP1, B2M, PTMA, SERF2, DSTN, SF3B2, PRR11, LCP1, ANP32B, PIM3, LPAR6, HSP90B1, CALR, GYPC, C1QTNF4, GADD45GIP1, PRPF40A, C9orf78, ATP2B1, VIM, HMGN5, ZFP36L2, MPO, KRR1, NAP1L1, RB1CC1, SELL, BIRC5, SAT1, PA2G4, CLEC11A, CFL1, CANX, RTN4, LYZ, DNAJC1, TAGLN2, GAPDH, SLK, YY1, GSTP1, PSMA7, IGFBP7, BCL11A, TMSB10, NUCB2, STMN1, TUBA1B, CD99, CENPF, PTGES3, MACROH2A1, NIBAN1, EIF3A, PLEK, IGLL1, TARS1, CD44, HGF, ITM2C, IRF8, S100A10, TPM3, RAB32, SMIM24, SET, HNRNPU, KDM5A, PIK3R1, ATP5F1B, CALM1, HNRNPA1, HSP90AA1, RBM17, MAP3K2, TNFSF13B, H3-3B, TBCA, ENO1, TPM4, HDGF, LRRFIP1, HSPD1, PFN1, LGALS1, NUCKS1, HLA-B, HLA-A, NUCLEOLIN, MKI67, ACTG1, CP, MT-ND4, VAMP8, HNRNPM, H1-10, AZU1, HMGN2

Column: MSB-14-e8041-s002.xlsx-TableEV1_A-Unnamed_9
Caption: representing ten clusters, alongside the strongest transcriptional markers for each subpopulation (Materials and Methods; **Table EV1**)  Table EV1  Click here for additional data file
Genes (89): NIN, NHERF1, ARL6IP5, ITGAL, CXXC5, RNASET2, MED13L, LTB, RBM38, CLNK, SETBP1, ARPC5L, LUC7L3, USP36, RERE, TRAF3IP3, IQGAP2, ARHGAP25, BTK, PAG1, FGD6, SPNS3, PACSIN1, PREX1, GFOD1, SLC2A5, CORO1A, MAP1A, AFF1, OSBPL3, LPIN1, JAML, DDX17, PIK3R1, EVL, SYK, DSTN, CD99, SASH3, LST1, MZB1, SATB1, C9orf78, IL6R, SH2D3C, MME, CARD11, CD74, PRKCB, GSTP1, TYROBP, TNFAIP2, CD52, BAALC, HCST, ACAP2, QPRT, SPINK2, CYTH4, RBM17, CARD19, COBLL1, ACY3, CYTH1, LZTFL1, PRAM1, STARD9, ADA, NEGR1, ITM2C, CD47, CYFIP2, SCN3A, VSIR, SH3TC1, COL24A1, ARRB2, RSRP1, S100Z, ACTG1, LAIR1, RAB31, ARHGEF7, TTC3, IRF8, KCNK17, NCOA7, JCHAIN, MEF2A
